Paper: PMC11123779
Gene lists read by software from the paper's tables and supplementary files (Rummagene). Names were converted to human gene symbols, whatever the organism studied; row order is not kept.

Column: microorganisms-12-00973.nxml-Table_2-Gene_ID
Genes (14): IL17F, VNN2, IL17A, TRIM35, ACOD1, MMP10, CCL15, IL26, STC2, MUC2, APOBEC1, NOS2, CCL4, TMPRSS2

Column: microorganisms-12-00973.nxml-Table_3-Gene_ID
Genes (20): ARHGAP20, PKD2L1, CHRNA3, NTNG2, HBE1, RTN4RL1, CD36, FABP5, NREP, CACNG5, GDPD2, KLHDC8B, C1QTNF4, SCRG1, TPBG, TMEM86A, PGR, PCDH18, GRP, RFLNA

Column: microorganisms-12-00973.nxml-Table_4-Gene
Genes (45): IL21, LCK, JAK2, IL2RA, IFNGR2, IL21R, IL1R1, IFNGR1, IL6R, IL17F, IKBKB, IL17A, PRKCQ, MAPK14, MAPK3, FOS, JAK1, CD3E, NFKBIE, JUN, SMAD3, RXRA, IFNG, RUNX1, CD247, STAT3, MTOR, MAPK12, PPP3R1, NFKBIA, ZAP70, MAPK11, HIF1A, PLCG1, STAT1, IL2RB, NFATC1, IL6ST, CHUK, IL1RAP, TGFBR1, PPP3CB, MAPK9, RORA, GATA3

Column: microorganisms-12-00973.nxml-Table_5-Gene
Genes (37): CEBPB, CASP8, HSP90B1, TRAF4, GSK3B, IFNG, TAB3, ANAPC5, JUN, TRAF5, MAPK4, PTGS2, CASP3, MMP13, SRSF1, TBK1, CHUK, TNFAIP3, MAPK11, TRADD, ELAVL1, MAPK14, MAPK1, IKBKB, IKBKE, TRAF3IP2, MAPK9, TAB2, MAPK6, NFKBIA, MAPK12, FADD, IL17A, TRAF2, TRAF6, FOS, IL17F
